Paper: PMC8060201
Gene lists read by software from the paper's tables and supplementary files (Rummagene). Names were converted to human gene symbols, whatever the organism studied; row order is not kept.

Column: 11033_2021_Article_6255.nxml--Gene
Caption: to screen for specific mRNAs targeted by miR-34a-5p. TargetScan, DIANA TOOLS, and miRDB listed 75**1**  Candidates of target gene down-regulated by miR-34a-5pANK3BMP3C9orf47CA7CDH4COL12A1ESYT3FAT4FOXG1GABRA3GPC6HPSEIGFBP3ISY1-RAB43MAPTMARCH8MYOCDNETO1PARP15PDXKRARBRIMS3SCN2BSEMA4FSERPINE1SERPINF2SNAI1SNX30TANC2TNFSF14TRANK1ZC3H12B
Genes (32): SERPINF2 ISY1-RAB43 TRANK1 RIMS3 RARB IGFBP3 GPC6 MAPT ZC3H12B ESYT3 NETO1 TNFSF14 PDXK SEMA4F MARCHF8 CDH4 BMP3 HPSE PARP15 SERPINE1 S1PR3 COL12A1 GABRA3 MYOCD TANC2 ANK3 FAT4 SCN2B SNX30 FOXG1 CA7 SNAI1
